Paper: PMC9850537
Source: Rummagene, which extracts columns of genes from supplementary tables. Genes are given as human symbols even where the study used another organism, and not in the table's order.

Column: 12711_2023_Article_777.nxml--Gene
Caption: were uniquely identified for the learning and behavioral plasticity (29 protein coding genes). Table **5**  Sample of the candidate genes identified for average cow temperament measured at weaning (average CT), learning and behavioral plasticity (LBP), and cow temperament across the years (CT)DGKGBAHD1CCDC32CHST14CSNK1G1NREPSPTLC2TRIP4TOXADGRG1CES5A
Genes (11): ADGRG1, BAHD1, CCDC32, CES5A, CHST14, CSNK1G1, DGKG, NREP, SPTLC2, TOX, TRIP4
